Paper: PMC3703493
Gene lists read by software from the paper's tables and supplementary files (Rummagene). Names were converted to human gene symbols, whatever the organism studied; row order is not kept.

Column: v1.xml-Table_1-Liver_mRNA_expression_fold_change
Genes (6): CCL2, CCL3, CCL4, CXCL1, IL10, IL6
